Paper: PMC9794313
Gene lists read by software from the paper's tables and supplementary files (Rummagene). Names were converted to human gene symbols, whatever the organism studied; row order is not kept.

Column: medi-101-e32437.nxml--Targets
Caption: of the network and main compounds were identified using the network topology analysis (Table **1**)  The top 10 targets and active ingredients that affect the entire networkEGFRMAPK1AKT1PIK3CANFKB1SRCTNFMAPK8METPTGS2
Genes (10): AKT1, EGFR, MAPK1, MAPK8, MET, NFKB1, PIK3CA, PTGS2, SRC, TNF
